Gene lists read by software from the paper's tables and supplementary files (Rummagene). Names were converted to human gene symbols, whatever the organism studied; row order is not kept.

Genes (12): ATP5PB, BCL2, COX6C, DNM1L, GUSB, MFN1, MFN2, NDUFAB1, OPA1, SDHC, SOD1, UQCRC1
Column: 41419_2024_6628_MOESM1_ESM.pdf-15-Gene_name

Paper: PMC11143352
